Paper: PMC9279716
Gene lists read by software from the paper's tables and supplementary files (Rummagene). Names were converted to human gene symbols, whatever the organism studied; row order is not kept.

Column: mmc1.docx-0-Gene_name
Caption: Multimedia component 1
Genes (12): MAP1LC3B, CTSD, CTSF, ATG16L1, ATP6V1H, LAMP1, MCOLN1, GAPDH, ATG12, CTSB, SQSTM1, GLA
